Paper: PMC9892197
Gene lists read by software from the paper's tables and supplementary files (Rummagene). Names were converted to human gene symbols, whatever the organism studied; row order is not kept.

Column: Table_2.docx-0-Cytokine
Caption: to the manufacturer instructions. The list of the cytokines and chemokines is included in **Supplemental Table 2**  Click here for additional data file
Genes (11): CCL2 IL15 IL10 CXCL10 IL7 IL4 CCL5 IL2 IL5 IL6 CALCA
